Paper: PMC11494322
Gene lists read by software from the paper's tables and supplementary files (Rummagene). Names were converted to human gene symbols, whatever the organism studied; row order is not kept.

Column: pnas.2405257121.sapp.pdf-0-PTX3
Genes (19): APOC1 C19orf33 COL6A3 DHRS11 EGFL7 FKBP3 HMGB3 HMGN1 KRT19 LAMB3 LAMC2 LYAR MAPK8IP3 NOLC1 NUCKS1 PKP3 PLAU RBM27 SPANXB1

Column: pnas.2405257121.sapp.pdf-0-CXCL12
Genes (13): ACAN ADAMDEC1 C4B C6 DDX60L FGB FGG HHIP LYZ MFAP5 PRIM1 SERPINE2 SLC22A4
